Gene lists read by software from the paper's tables and supplementary files (Rummagene). Names were converted to human gene symbols, whatever the organism studied; row order is not kept.

Genes (41): ZBTB18, RETREG1, TYW2, RBP4, ALG9, GOLT1A, WASHC3, TBX6, NOC3L, GNL3L, HPS6, VMA22, BUB1, SMC5, RSPH10B2, SIK2, C1QA, SUGP1, ZNF260, TMEM210, HLA-DRB5, CD74, SERPINA1, PARP11, CD101, ACSM3, TRIM34, RNFT2, EPHB3, C1QB, URM1, MCOLN1, CFD, BLVRB, VASH1, EFHD1, AHNAK2, ENTPD3, ZNF717, BBS1, HLA-DRB1
Column: 41392_2023_1511_MOESM2_ESM.xlsx-E6b_Regulatory_unit_top_genes-Unnamed_2213
Caption: to various clusters using well-established sets of marker genes (Fig. 3c and Supplementary Data **1**)  Supplementary Data 1

Genes (41): MARVELD2, APOL3, NFX1, OSTN, SPRYD7, ZNF708, LENG9, SETBP1, SWT1, FLAD1, NPEPL1, CCDC102A, PRF1, GPAM, FAIM2, ACVR1, GTF2A1, PPIP5K1, KIAA0586, ZC3H3, PKNOX1, COQ10A, WWTR1, AKR1C3, HAMP, GNL3L, ZNF462, SLC52A1, TTK, ZNF449, APC, PTPN20, H2AC20, BRCA2, AADAC, FAM171A1, C4orf50, PEAK1, CXCL6, SLC12A4, FAM9A
Column: 41392_2023_1511_MOESM2_ESM.xlsx-E6b_Regulatory_unit_top_genes-Unnamed_2214
Caption: to various clusters using well-established sets of marker genes (Fig. 3c and Supplementary Data **1**)  Supplementary Data 1

Genes (35): AGPAT5, SOFU1, LDOC1, TP53BP1, PRF1, SCUBE1, H2BC15, ANKAR, EBF2, MMRN1, GUCY1A1, PGM5, THEMIS, ZMYM3, BEND5, NR4A3, NHS, SNURF, HHIP, COX4I2, RSPRY1, ZNF594, CHST1, FOXN2, AGAP6, PRDM12, COL23A1, CRYBG2, TTK, ARL4D, LDB3, ZNF860, RNF175, SPIN2B, GTF2IRD1
Column: 41392_2023_1511_MOESM2_ESM.xlsx-E6b_Regulatory_unit_top_genes-Unnamed_2215
Caption: to various clusters using well-established sets of marker genes (Fig. 3c and Supplementary Data **1**)  Supplementary Data 1

Genes (39): CIMIP5, CHADL, DOP1A, OGN, FBXW10, PRDM11, TNNI3, SLC28A2, HIVEP1, RTN4IP1, LARP6, GATA2, TEX46, GALM, FOCAD, HLTF, RNF32, TIGD4, SMTN, PECR, LATS1, FBXO4, LYLDT1, C14orf93, CPSF2, DCBLD2, ACKR4, YJU2B, ERMARD, GIPR, SHH, DRC2, FGFR1, SLC10A7, S100B, NMB, GP9, TBC1D22B, NBEA
Column: 41392_2023_1511_MOESM2_ESM.xlsx-E6b_Regulatory_unit_top_genes-Unnamed_2216
Caption: to various clusters using well-established sets of marker genes (Fig. 3c and Supplementary Data **1**)  Supplementary Data 1

Genes (39): ZKSCAN8, VPS52, MYOC, EPHX4, MED1, PLAC9, TRIM31, TRMT5, ATXN3, PTCD3, CYP26A1, ZBTB26, CAPN3, CDKL1, NUTM2B, ZNF853, KIF24, ERMAP, SLCO4C1, ALPK3, KLF8, CDH5, IL1R2, TRMT9B, PSTPIP2, DYRK1A, HEY2, SIRPD, ZNF266, CA5B, AP1S3, ZBTB47, NPAS1, NEMP1, CPSF3, PIP5KL1, SLC67A2, VAV1, BDP1
Column: 41392_2023_1511_MOESM2_ESM.xlsx-E6b_Regulatory_unit_top_genes-Unnamed_2217
Caption: to various clusters using well-established sets of marker genes (Fig. 3c and Supplementary Data **1**)  Supplementary Data 1

Genes (39): GCSAML, KIF20B, SLC35D3, FERMT3, DNAJC12, TMEM74B, GIMAP6, BRF2, MUC7, TMEM176B, CLTCL1, IL1R2, KISS1, FYN, JSRP1, CHST7, PLSCR1, MPP1, GRID1, SCGB2A1, CPXM2, FMO1, MYL1, HDC, CCNB2, DAB2, SERPINI1, ARHGAP10, ARRDC4, TIGD4, SOD3, SYT13, KLRG1, PLK1, SMIM10, RHEX, MSC, ZNF385D, TIGIT
Column: 41392_2023_1511_MOESM2_ESM.xlsx-E6b_Regulatory_unit_top_genes-Unnamed_2218
Caption: to various clusters using well-established sets of marker genes (Fig. 3c and Supplementary Data **1**)  Supplementary Data 1

Genes (38): MED14, SAMTOR, SH2D1A, ETV1, HS3ST3B1, RNF166, MAST3, KLHL12, SERINC2, TIGIT, ATP6V0E2, RGL4, PTPN7, DNAJC27, GPR171, NME4, ART3, TBC1D24, GALNT16, OSGIN1, FAM171B, GNLY, PYHIN1, TSR3, NSUN6, FERRY3, FDX2, DNAJC11, CRTAM, ZNF80, GNG2, RAB26, RAB40B, DORIP1, BNIP1, S1PR5, IFIT3, ZAP70
Column: 41392_2023_1511_MOESM2_ESM.xlsx-E6b_Regulatory_unit_top_genes-Unnamed_2219
Caption: to various clusters using well-established sets of marker genes (Fig. 3c and Supplementary Data **1**)  Supplementary Data 1

Genes (43): CLDN11, LBR, CDKL1, DLX4, GPA33, CNIH3, RAD51, ZDHHC11B, FMO4, TMEM119, SAA2, PLA2G6, KLHL15, CBX8, CD80, CYTL1, LONRF3, KATNAL2, CEP128, CSRP2, RSAD2, TNFRSF4, ABCF3, IRF7, MCM7, PSMB11, XRCC1, ACKR1, PIH1D2, FDPS, CTRL, GLMN, S1PR1, ZNF287, ZNF829, C22orf23, PENK, PLA2G2A, CPSF3, MRC1, ZAP70, BBS2, NCR3
Column: 41392_2023_1511_MOESM2_ESM.xlsx-E6b_Regulatory_unit_top_genes-Unnamed_2220
Caption: to various clusters using well-established sets of marker genes (Fig. 3c and Supplementary Data **1**)  Supplementary Data 1

Genes (42): ALDH1A2, TSPYL4, GPIHBP1, TAF1L, RECQL5, MRE11, ULK4, FPR2, RASAL3, GRAP2, GPR146, RIPOR2, MAP4K1, NEFM, TTC21B, ZNF521, CA10, SLC41A1, GSTM5, EGFL6, ZNF415, GNG5B, CCDC30, IPO11, EML2, TIPIN, ANXA2R, LYSMD1, EHD2, PDIA5, ECT2L, PTK2B, SMNDC1, TRAPPC12, VTN, TRIM73, SIAH3, PLA2G2C, OTULINL, CYP24A1, E2F1, LILRA2
Column: 41392_2023_1511_MOESM2_ESM.xlsx-E6b_Regulatory_unit_top_genes-Unnamed_2221
Caption: to various clusters using well-established sets of marker genes (Fig. 3c and Supplementary Data **1**)  Supplementary Data 1

Genes (38): MT1M, CD36, NXPE2, PHB1, RNF175, ZNF479, ANTXR2, DERL3, RBM11, B3GNT6, WNT10A, RCBTB1, ATL2, IGFLR1, ETV2, CD79A, GLYATL1, PTCH1, ITPR2, EEF1AKMT3, TF, CRNN, COL9A1, MS4A2, CALHM5, TFF2, GRID1, RNF223, KRT1, CDK15, SPACA3, JSRP1, SLITRK5, ADM5, CYP19A1, MT1G, ZMAT4, CARHSP1
Column: 41392_2023_1511_MOESM2_ESM.xlsx-E6b_Regulatory_unit_top_genes-Unnamed_2222
Caption: to various clusters using well-established sets of marker genes (Fig. 3c and Supplementary Data **1**)  Supplementary Data 1

Genes (41): MCMDC2, TIGD4, PKN3, PF4V1, CD207, ERCC6L, RPS6KA5, WNT5B, CHAD, LMNTD1, C11orf52, TESMIN, MRC2, DNAJC16, JADE1, UCHL1, PODN, CXCL1, MAD2L1, DPP4, CD244, ATP6V1B1, POLD3, DIRAS3, BORCS5, CRCP, SHH, INSR, AADAC, AQP6, RBM24, ENPP4, STRA6, DEUP1, FKBP1C, CRB1, TMSB15B, ZNF546, SPDYE4, OR9A2, SCNN1G
Column: 41392_2023_1511_MOESM2_ESM.xlsx-E6b_Regulatory_unit_top_genes-Unnamed_2223
Caption: to various clusters using well-established sets of marker genes (Fig. 3c and Supplementary Data **1**)  Supplementary Data 1

Genes (43): ZYG11B, WDHD1, PRB2, SMURF1, TCF21, ZNF836, CYP2U1, ZFHX2, GALT, CHODL, DHX34, IGSF9, AGMAT, RNF111, GRIN1, ZNF808, BMPR1B, ZNF799, CASTOR1, TRMT13, ANAPC4, FLT3LG, VAV2, DPP4, SPRY2, P2RX6, SLC12A1, SCNN1G, ERCC6, SERPINA6, ZNF768, FTO, HEY2, PCCA, NPAS1, CHST4, GAB1, SMIM10, METTL22, SPIDR, SLC7A6, LRRC49, ZKSCAN3
Column: 41392_2023_1511_MOESM2_ESM.xlsx-E6b_Regulatory_unit_top_genes-Unnamed_2224
Caption: to various clusters using well-established sets of marker genes (Fig. 3c and Supplementary Data **1**)  Supplementary Data 1

Genes (43): KRT1, PDE6G, PROX2, RABGGTB, BOLA2B, PLEKHA8, IQSEC3, SIGLEC11, SLC18A2, LYPLAL1, AMHR2, ZNF331, CPA3, NTRK1, TMEM184C, EMX2, RGS19, ECD, DNAJC14, LHB, NUS1, C1QTNF9, PPARD, ACAA1, KCNJ3, TMOD1, MED17, MS4A2, MBNL3, CDH23, HUS1, TMEM233, RHEX, GRAP2, BARX1, UBE2E2, DUS2, WASHC5, GPR35, GZF1, PAPOLG, PTGS1, SLC35B4
Column: 41392_2023_1511_MOESM2_ESM.xlsx-E6b_Regulatory_unit_top_genes-Unnamed_2225
Caption: to various clusters using well-established sets of marker genes (Fig. 3c and Supplementary Data **1**)  Supplementary Data 1

Genes (44): POLR2C, SP5, ZNF606, CLASP2, ZNF93, VRTN, CDKAL1, ERCC4, STYK1, USP49, FASTKD4, IL17RD, ZFP36L2, UTP15, IGSF10, GRIN3B, PTDSS2, ZNF14, NME6, WDR90, HTN3, SYCE1L, DCAF17, NYAP2, LIPT1, MMS22L, DLX5, TAF4B, MED8, SSR2, METTL8, ITGA2, CFAP92, ITGA6, TENT5A, PRR3, NPTXR, ZNF878, PRDM15, SLC51A, PDE4D, MED24, GLB1L2, ZFP3
Column: 41392_2023_1511_MOESM2_ESM.xlsx-E6b_Regulatory_unit_top_genes-Unnamed_2226
Caption: to various clusters using well-established sets of marker genes (Fig. 3c and Supplementary Data **1**)  Supplementary Data 1

Genes (38): WNT10B, EVA1A, TCEANC, TTC39B, SFTPD, NFXL1, MED27, CLCN7, MON2, TIMP1, PAMR1, ARHGEF15, TAMM41, R3HDM2, MED23, GUCD1, SLX1A, IL6, RECQL, RNF25, MATN4, HSPA5, FAM193B, PDK2, ZNF586, FUT1, CRX, ADGRF4, SLC25A16, TBL3, GSTT1, CMKLR1, CFAP161, CYP4V2, TMEM190, NEK4, UBE4B, HYAL3
Column: 41392_2023_1511_MOESM2_ESM.xlsx-E6b_Regulatory_unit_top_genes-Unnamed_2227
Caption: to various clusters using well-established sets of marker genes (Fig. 3c and Supplementary Data **1**)  Supplementary Data 1

Genes (36): DYNLT4, SCARF2, TAF9B, EXTL2, IL18RAP, NUDT16L1, UPF3B, PIK3R2, PPP1R27, C21orf58, NFKBIA, BARD1, ZBTB25, IGSF3, ALKBH4, MICAL2, PAOX, DHCR7, LYPD1, C1QTNF4, CCBE1, RHBDL1, VAV3, CHD1L, PRMT6, ZNF584, ALOX15B, DBN1, STARD9, TLCD3A, PIK3CD, UTP3, PKHD1, HMGCS1, PFN4, NPAS3
Column: 41392_2023_1511_MOESM2_ESM.xlsx-E6b_Regulatory_unit_top_genes-Unnamed_2228
Caption: to various clusters using well-established sets of marker genes (Fig. 3c and Supplementary Data **1**)  Supplementary Data 1

Genes (38): SAA1, CD163L1, JAKMIP1, ITGA10, C1QTNF4, GMNN, YY2, COL5A1, PHACTR3, TMTC1, TTF2, HES1, SLC16A13, SAA4, ZNF594, DLL1, SETDB2, LRP3, CHRAC1, RTN1, SLC29A4, GOT1, INTS3, PLCXD3, MAML2, ARHGEF11, C2CD4B, ORC2, RNF212, KREMEN2, CHN1, SPTBN4, SAA2, KCTD7, RNF24, ZFP1, NEFH, LRRC27
Column: 41392_2023_1511_MOESM2_ESM.xlsx-E6b_Regulatory_unit_top_genes-Unnamed_2229
Caption: to various clusters using well-established sets of marker genes (Fig. 3c and Supplementary Data **1**)  Supplementary Data 1

Genes (33): DGCR6, IL3RA, CCDC61, SFTA2, TEAD2, TNR, PAMR1, CCDC85A, ITGA7, CD200, NOS3, HIGD1B, SFTPA1, LRRK2, N4BP2L2, EDN1, ASB14, RERGL, RASA4, FAM13C, AK1, TOMM70, ZNF736, STUM, MT1E, NLRC4, G6PC2, SFRP5, TMEM43, FAM171B, ANGPTL1, COL4A2, SOX5
Column: 41392_2023_1511_MOESM2_ESM.xlsx-E6b_Regulatory_unit_top_genes-Unnamed_2230
Caption: to various clusters using well-established sets of marker genes (Fig. 3c and Supplementary Data **1**)  Supplementary Data 1

Genes (40): CAPN11, RNF43, C4BPB, TBC1D22B, ACSM1, ERLIN1, NUP50, HRK, PEX14, ZFC3H1, KYAT1, ZMYND12, KLF12, KCNN3, SLC9D1, BFAR, APOL2, CENPP, KAT6A, RAX2, ORAI2, TSPAN11, METTL15, GSDMB, NCR3LG1, TMEM88, CFAP47, TMCC3, GABPB2, KCNJ16, ZSCAN5A, ZNF236, ANKRA2, RBM4B, HBS1L, ZNF90, MSL2, HIVEP2, TSPAN18, SDR42E1
Column: 41392_2023_1511_MOESM2_ESM.xlsx-E6b_Regulatory_unit_top_genes-Unnamed_2231
Caption: to various clusters using well-established sets of marker genes (Fig. 3c and Supplementary Data **1**)  Supplementary Data 1

Genes (37): RORB, HNRNPL, P2RY11, IQCN, ISL1, GLE1, FN1, DUS2, IGF1, DNAAF2, GNG10, CPM, NEXMIF, CCDC184, PTPRM, FAM171A1, FAM221B, LIN54, EMID1, CCDC117, TELO2, ALK, HS3ST2, STX12, STXBP1, ADAMTS15, RBM34, LIPA, MILR1, ACE, ATG3, ATXN7L1, PDK1, TLR8, ZNF665, SDC3, NLRP8
Column: 41392_2023_1511_MOESM2_ESM.xlsx-E6b_Regulatory_unit_top_genes-Unnamed_2232
Caption: to various clusters using well-established sets of marker genes (Fig. 3c and Supplementary Data **1**)  Supplementary Data 1

Genes (38): ZNF511, KCTD13, MARK4, HPS6, E2F2, ARMC5, GALNT18, SNAP47, IFIT2, SPSB3, EXPH5, COL4A5, FAM8A1, TBC1D19, MTHFD1, MELK, S100A2, LDB1, MAP1LC3A, PEAK1, NICN1, SLCO4A1, NTRK2, ZNF865, HRH1, BLZF1, GZMB, NTM, CIITA, ANKRD13A, NXN, ACSS1, NECAP1, PRKCZ, PIEZO2, USE1, PLCB3, ZNF646
Column: 41392_2023_1511_MOESM2_ESM.xlsx-E6b_Regulatory_unit_top_genes-Unnamed_2233
Caption: to various clusters using well-established sets of marker genes (Fig. 3c and Supplementary Data **1**)  Supplementary Data 1

Genes (39): C16orf95, HSPA13, CWF19L2, NUDCD1, CFI, ELMOD1, CD5L, PTPRO, SH3TC1, PEAR1, STK31, PRCD, UBE2NL, ACKR1, RFX5, GNG5B, R3HCC1L, ZNF34, TEAD2, NKIRAS1, RASSF5, KIF7, EXOC6, COPS8, IFITM1, ANGPT2, ZNF560, EIF2B4, SLC16A2, U2AF1L4, MTHFD1, BBS2, TMEM255A, OLFML2A, SPATA21, ONECUT2, SMYD5, PXDN, BRF2
Column: 41392_2023_1511_MOESM2_ESM.xlsx-E6b_Regulatory_unit_top_genes-Unnamed_2234
Caption: to various clusters using well-established sets of marker genes (Fig. 3c and Supplementary Data **1**)  Supplementary Data 1

Genes (35): FER, LENG9, SERHL2, PAOX, TRPV2, USP10, COL4A6, DNHD1, GBGT1, ECPAS, RRP1, INPP5D, TASL, NPIPA5, ZFP14, NOP9, GRIN1, CLEC4D, CHST4, ECRG4, AKR1C2, FLT3LG, CRYGN, USP40, PRCD, RELT, LRP12, NR5A2, ZNF26, RIIAD1, DOK3, FLRT2, ADAP2, PCP4L1, VASN
Column: 41392_2023_1511_MOESM2_ESM.xlsx-E6b_Regulatory_unit_top_genes-Unnamed_2235
Caption: to various clusters using well-established sets of marker genes (Fig. 3c and Supplementary Data **1**)  Supplementary Data 1

Genes (38): GOLT1A, RIC8B, NUP43, CC2D1B, SLC30A1, CA11, HOMEZ, SLC25A35, HSD3B7, FHDC1, COL18A1, APEX2, HPS3, IL27RA, E2F8, DNAJB12, RECQL5, ABCB9, ZBTB12, TMEM64, HEXD, FN3K, ZNF784, CNTN3, EVPLL, KAZALD1, KIAA1958, MS4A14, CSTF1, CENPQ, CDKL3, RRAGD, FBXL20, ZNF250, DEGS1, PCED1A, GLI3, AEN
Column: 41392_2023_1511_MOESM2_ESM.xlsx-E6b_Regulatory_unit_top_genes-Unnamed_2236
Caption: to various clusters using well-established sets of marker genes (Fig. 3c and Supplementary Data **1**)  Supplementary Data 1

Genes (27): PHOSPHO2, TCF3, IL18R1, TMTC4, ZNF675, ARHGAP42, VSIG2, MEAK7, C11orf71, ZNF786, ZNF681, AKAP3, F8A1, ACCS, HOXB9, LRRN4CL, WDR45, HOXB6, P2RY11, PUS10, ZSWIM3, LGALS4, TPK1, GAB1, TBC1D22A, AMBRA1, PUS3
Column: 41392_2023_1511_MOESM2_ESM.xlsx-E6b_Regulatory_unit_top_genes-Unnamed_2237
Caption: to various clusters using well-established sets of marker genes (Fig. 3c and Supplementary Data **1**)  Supplementary Data 1

Genes (35): PIBF1, MAPK8IP3, CEBPA, CFAP47, IFITM1, TBC1D19, MGP, IFT74, CCBE1, TEKT3, IFIT1, TTC23, ZBTB21, CCDC110, KIF6, ISG15, PDGFRA, PRSS1, MSH3, CD200, ZEB1, FGF11, WFDC8, INTS6L, SRMS, PZP, FXR1, COL3A1, ZNF816, ZNF214, RAD1, NLRP1, JDP2, CYP24A1, COL5A2
Column: 41392_2023_1511_MOESM2_ESM.xlsx-E6b_Regulatory_unit_top_genes-Unnamed_2238
Caption: to various clusters using well-established sets of marker genes (Fig. 3c and Supplementary Data **1**)  Supplementary Data 1

Genes (41): MTA2, B3GALT2, UNG, ZNF746, GCNT7, GALNT13, AADAT, CCL18, GPR18, SLFN12L, RPS17, CD34, BTNL9, PKDCC, F12, COL4A1, CD244, GLMN, CDK15, ZNF684, BRDT, ITGAX, NAT8, SELENOV, IL3RA, ZAP70, CAMP, FGFR1, DUOXA2, CEP97, GBF1, LILRB4, SMC2, TPSD1, MRAS, TPST2, ASB2, P2RX1, HK3, LIF, ANKEF1
Column: 41392_2023_1511_MOESM2_ESM.xlsx-E6b_Regulatory_unit_top_genes-Unnamed_2239
Caption: to various clusters using well-established sets of marker genes (Fig. 3c and Supplementary Data **1**)  Supplementary Data 1

Genes (40): RRP12, ZNF541, CLK4, PROX1, METTL13, SWT1, PREB, FBXL16, GLP2R, KCNH2, TSPYL5, MAML2, TPSG1, ASIC1, TPM1, PTCH1, SH2D1A, GAS7, LILRB2, NAV3, TNFSF8, BCAN, RSPRY1, LTK, TEAD4, MAD2L1, ERO1B, ZKSCAN2, ADGRV1, PIGA, TMEM238, TERB1, CTSW, PCIF1, C8orf58, BTBD3, CALB2, BCO2, NAP1L3, CHST1
Column: 41392_2023_1511_MOESM2_ESM.xlsx-E6b_Regulatory_unit_top_genes-Unnamed_2240
Caption: to various clusters using well-established sets of marker genes (Fig. 3c and Supplementary Data **1**)  Supplementary Data 1

Genes (44): AQP3, SIRAL1, TMEM255B, TGFBR3, ARHGEF2, KLF8, ALPL, PLOD3, MYOC, ORAI1, ZNF18, XKRX, THSD7A, KCNQ2, CISH, TAMALIN, BEND5, MTA2, PAX6, FBXL17, SOWAHC, SIGLEC14, NLRX1, RHOJ, CGREF1, S1PR1, COL8A2, FGFR3, FDX1, ZNF613, RINL, TPH1, APOC4, HIVEP1, S100A3, STYX, OSTN, ZNF845, TMEM42, CPLX1, ERMP1, PHLDB2, CCNJL, CASKIN2
Column: 41392_2023_1511_MOESM2_ESM.xlsx-E6b_Regulatory_unit_top_genes-Unnamed_2241
Caption: to various clusters using well-established sets of marker genes (Fig. 3c and Supplementary Data **1**)  Supplementary Data 1

Genes (39): RHBDL1, SERPINB13, CYP2C8, LMNTD1, POU5F1B, IL32, SH2D1A, HHATL, MBOAT4, DYM, RSAD2, MAJIN, MCMDC2, TNNI3, OSGIN2, SCN2B, EZH2, ZNF275, PRCD, ZNF268, USP27X, FAAH2, APBB1, CACNA2D3, ITGA6, ZNF528, FAM78A, PNPO, GZMH, GSTM1, PPP1R1A, YEATS2, LDHD, WNK2, RARRES1, NPIPA5, PPID, ABCC10, ZNF577
Column: 41392_2023_1511_MOESM2_ESM.xlsx-E6b_Regulatory_unit_top_genes-Unnamed_2242
Caption: to various clusters using well-established sets of marker genes (Fig. 3c and Supplementary Data **1**)  Supplementary Data 1

Genes (40): TFPI2, STON2, ACBD4, ZMYM6, STAP1, CHGB, CD247, HSPA1L, TP63, TRHDE, ZFY, ABCD1, GNLY, CIMAP2, SAMD9L, LPIN2, FRMD5, YIPF1, PTGDR, CTSV, TFF1, SLC40A1, CSF1R, SLC47A1, AP1M1, NTF4, PPEF2, NEB, PRKACB, MAB21L2, MCTP1, PTN, ZNF430, CSMD3, NPPC, CX3CR1, OAZ3, ZC3H12A, FGFBP2, CYSLTR1
Column: 41392_2023_1511_MOESM2_ESM.xlsx-E6b_Regulatory_unit_top_genes-Unnamed_2243
Caption: to various clusters using well-established sets of marker genes (Fig. 3c and Supplementary Data **1**)  Supplementary Data 1

Genes (37): SLC6A15, CHAF1A, DPRX, LYSMD1, ZNF182, FTCDNL1, OXR1, ARB2A, TMEM60, UNC5B, TCF7L2, NGRN, DCAF6, TRAPPC8, AP1M1, ZNF132, TOE1, DNAAF5, PARG, TMEM52B, TMEM86A, LDB3, TMEM143, TRHDE, DHRS12, CEP15, SERPINB5, ATXN3, DUSP8, SPTBN2, USP30, SPINDOC, BMP7, PRDM2, FAM185A, HGS, FOXJ3
Column: 41392_2023_1511_MOESM2_ESM.xlsx-E6b_Regulatory_unit_top_genes-Unnamed_2244
Caption: to various clusters using well-established sets of marker genes (Fig. 3c and Supplementary Data **1**)  Supplementary Data 1

Genes (43): BCAT2, RET, KIFBP, LRRC56, TAGAP, ECRG4, SIGLEC14, DCTN1, COL1A1, SERPINB5, HSPA5, DPP3, AMT, IGFBP5, PCDHB13, MTCL2, KIF2C, TAMALIN, KLHL27, ERLN, SYT1, ZNF48, VWA7, CHN1, AARSD1, PDGFRA, ABLIM2, TMEM17, RHOJ, CRISPLD2, PID1, KCTD14, CCDC15, ADAMTS1, FBXW7, MMP1, TPH1, ATP6V1C2, ZNF879, PLOD1, SPON2, CCDC107, SLC23A1
Column: 41392_2023_1511_MOESM2_ESM.xlsx-E6b_Regulatory_unit_top_genes-Unnamed_2245
Caption: to various clusters using well-established sets of marker genes (Fig. 3c and Supplementary Data **1**)  Supplementary Data 1

Genes (35): ARX, SYCP2, PMS2, SLC9A1, MCMDC2, CISH, USP51, NR6A1, IGFBP6, CLCN6, CST4, FBN2, FBXW8, RGS22, JAKMIP1, PARD3B, ARL17B, LNPK, WDR83, KLHL17, VGF, DHX33, TWSG1, CPXM1, MUC5AC, TUB, APBB2, TRIM73, FAM227B, CACNA1A, CCR10, KALRN, ZNF558, S1PR2, PRAME
Column: 41392_2023_1511_MOESM2_ESM.xlsx-E6b_Regulatory_unit_top_genes-Unnamed_2246
Caption: to various clusters using well-established sets of marker genes (Fig. 3c and Supplementary Data **1**)  Supplementary Data 1

Genes (39): GP1BA, ZFX, MTHFSD, GH1, NEB, SLC67A2, NUAK1, KLHDC1, TFB2M, CXCL6, TAB1, IGFBP6, EPHX4, FGFR1, SSC5D, DIPK1B, SLC25A53, CNGA1, LIMD2, STX8, CXCL12, NLRX1, HDX, SULT1C4, PEX5L, ZBTB25, MEAK7, SH2D4B, EPSTI1, CACNA2D3, TMEM102, FAM193A, SLC14A2, DPP4, CHGB, CNTN1, C1QTNF2, EBF1, PAGE5
Column: 41392_2023_1511_MOESM2_ESM.xlsx-E6b_Regulatory_unit_top_genes-Unnamed_2247
Caption: to various clusters using well-established sets of marker genes (Fig. 3c and Supplementary Data **1**)  Supplementary Data 1

Genes (40): EML2, KLF15, PAMR1, INAFM2, RASGRP3, PRDM14, DISP1, NEDD9, CDON, C10orf53, ZNF714, ARAF, RSPH10B2, MEX3C, ADCK5, COL16A1, FLCN, EDARADD, LRRC18, GPR183, PRTFDC1, SHISAL2A, KLHDC8A, ANKRD34A, SLC46A2, RCL1, SLC9D1, CRTC1, EIF6, TXNDC11, GTF2H2, AGBL4, ARID3B, CDH7, ACOT7, KDM5D, CCDC127, PDE6B, SLC46A3, EML6
Column: 41392_2023_1511_MOESM2_ESM.xlsx-E6b_Regulatory_unit_top_genes-Unnamed_2248
Caption: to various clusters using well-established sets of marker genes (Fig. 3c and Supplementary Data **1**)  Supplementary Data 1

Genes (39): MYO9B, GRIP1, BCAR3, JAZF1, COL8A2, ITGAL, GDF15, PDK3, ADH1A, SP140, PLAA, MYL11, ARL11, FOXD4, ZNF883, SLC36A4, FHL3, UBXN2A, ZGLP1, ZNF432, TUBG2, POTEI, PHLDB3, C10orf67, FMNL1, ZMYM3, PIGU, TNNC1, ID4, TBC1D8B, CDH13, DENND4A, KIF19, PLAU, SAMD4A, CLMP, PID1, NIT1, APOBEC3D
Column: 41392_2023_1511_MOESM2_ESM.xlsx-E6b_Regulatory_unit_top_genes-Unnamed_2249
Caption: to various clusters using well-established sets of marker genes (Fig. 3c and Supplementary Data **1**)  Supplementary Data 1

Genes (34): PGLYRP4, ANKRD35, NPM2, BTG2, LCA5L, PCNT, NPTXR, KIAA0040, TNNC1, SYNJ2BP, LRRC18, ZSCAN23, TMEM79, DIPK1A, NR5A2, TMEM42, BBS7, LRRC49, AJAP1, EGR1, PITPNC1, RASSF9, FIGN, STAT4, MMRN1, SNAPC2, AJUBA, CHI3L2, GTF2H3, RHOH, CCP110, HNF1B, ZEB1, TEX46
Column: 41392_2023_1511_MOESM2_ESM.xlsx-E6b_Regulatory_unit_top_genes-Unnamed_2250
Caption: to various clusters using well-established sets of marker genes (Fig. 3c and Supplementary Data **1**)  Supplementary Data 1

Genes (45): VPS26C, USP6NL, KEL, PACSIN2, TAMALIN, ITSN1, GIPC1, TARS2, FBXO32, ZNF568, INKA2, NATD1, LOXL4, LMF1, BPGM, FOXE1, PLEKHB2, GPRC5A, BAMBI, FLRT3, WNT10A, NT5C, TSC22D1, KLHL14, BCL2L14, CH25H, MLLT3, JAG2, ETNK2, CBR1, PEDS1, FAM181A, GORASP1, COL17A1, RRAGC, ISLR, DLK2, SIRT1, SRPK1, LDB3, ZNF335, GCDH, HYKK, KRT15, CLYBL
Column: 41392_2023_1511_MOESM2_ESM.xlsx-E6b_Regulatory_unit_top_genes-Unnamed_2251
Caption: to various clusters using well-established sets of marker genes (Fig. 3c and Supplementary Data **1**)  Supplementary Data 1

Genes (44): PTPRC, TAF4B, BET1L, CCSAP, DKK3, THOC6, MYCT1, NR2F1, CCBE1, FREM1, RNASE1, GALR1, CALHM6, FOXG1, BCDIN3D, GFRA1, ABCA8, SLC16A6, ISLR, LRRC31, PRF1, SIPA1L1, H2BC12, CHADL, P2RX5, CX3CR1, JAKMIP1, COL8A1, MDP1, LGALS2, CDH12, PLXNC1, TXN, TNFRSF13B, DNAJC5B, P2RY13, APOD, JCHAIN, GDNF, DNAJC9, GCM2, ZDHHC23, TAC3, CST1
Column: 41392_2023_1511_MOESM2_ESM.xlsx-E6b_Regulatory_unit_top_genes-Unnamed_2252
Caption: to various clusters using well-established sets of marker genes (Fig. 3c and Supplementary Data **1**)  Supplementary Data 1

Genes (34): S100A2, NT5E, C16orf96, ZAP70, KLK14, GIMAP5, PIP, RUNDC3B, TRAP1, C1orf167, NEUROD1, KCNMA1, CD300A, PTCH1, ANO1, LRRC8C, PXDN, TMTC1, CCDC15, GTSF1, FGF12, CSAG1, ARMC12, AMY1A, SLC35D4, CLUL1, PLAT, TCHP, DNM3, DNAJC6, KRT5, PLAAT2, KCNJ5, ANLN
Column: 41392_2023_1511_MOESM2_ESM.xlsx-E6b_Regulatory_unit_top_genes-Unnamed_2253
Caption: to various clusters using well-established sets of marker genes (Fig. 3c and Supplementary Data **1**)  Supplementary Data 1

Genes (40): MS4A6E, ARMC6, FAM50A, ZBTB10, CCR6, TMEM138, EZH2, CPSF3, IGSF6, DACT2, TFPI2, ENOX2, DNAJC24, TMEM38B, CEBPE, TREM2, PRXL2C, ATP2B4, DGCR8, SLC26A4, RBM15, PIGH, KLF1, CFP, IL4I1, BBS12, TNPO2, AKR1C1, MFAP2, FSTL5, BACE1, CYTH4, ZNF429, PRRX2, EMP3, TIMP1, TSPYL4, POP1, MMP10, CLEC1B
Column: 41392_2023_1511_MOESM2_ESM.xlsx-E6b_Regulatory_unit_top_genes-Unnamed_2254
Caption: to various clusters using well-established sets of marker genes (Fig. 3c and Supplementary Data **1**)  Supplementary Data 1

Genes (42): EGLN3, CAVIN2, CEACAM21, RAP1GAP, LGALS7, FNIP1, STRA6, WFS1, ADGRG3, PTPN12, GYS1, TBP, ZMIZ1, COL8A2, ZNF563, MYO5A, SHISA4, PPM1M, LYVE1, OGT, TMEM50A, CNKSR1, HSPA4, ADORA2A, DCAF4, SMPDL3A, SMIM3, GPR65, NUMBL, SERPINB9, BMI1, KANK3, RYR1, APOE, TBK1, PDE4B, IFITM10, C17orf107, PLEKHG5, SLC28A3, EGR4, CCND2
Column: 41392_2023_1511_MOESM2_ESM.xlsx-E6b_Regulatory_unit_top_genes-Unnamed_2255
Caption: to various clusters using well-established sets of marker genes (Fig. 3c and Supplementary Data **1**)  Supplementary Data 1

Genes (41): SPINK5, EIF2AK4, SH3GL1, CTIF, MAN1B1, ASPG, PARD6B, KRT23, CASP3, RNF224, SOSTDC1, CHST4, MYOM1, INKA2, OR52N4, UPK2, PDF, NHLH1, IGF2BP2, TDRD9, TMEM250, UBAP1L, SPATA31H1, ADCK5, ZNF416, XDH, FOSB, LYPD3, RCOR3, ATP1B4, OAS3, FBXW7, MVB12B, GPR135, TMCO4, REXO2, C19orf18, CCK, EGR4, ISG15, APC2
Column: 41392_2023_1511_MOESM2_ESM.xlsx-E6b_Regulatory_unit_top_genes-Unnamed_2256
Caption: to various clusters using well-established sets of marker genes (Fig. 3c and Supplementary Data **1**)  Supplementary Data 1

Genes (38): KCNH3, NPIPA1, FLACC1, GNPAT, BRIP1, POLE2, IPMK, RAI2, SUV39H1, PRDM7, RHOT2, PHC1, TSPAN11, TPRN, OPHN1, CYP2A6, CARS1, FTO, CTDP1, CYP4B1, FBXO46, MTSS2, CPAMD8, MEIG1, ITGA9, SSPN, MMS19, INAFM2, PIGB, CRLF1, PRDM16, EFCAB6, BRPF3, KRT27, FOCAD, DPP4, FIZ1, PIGM
Column: 41392_2023_1511_MOESM2_ESM.xlsx-E6b_Regulatory_unit_top_genes-Unnamed_2257
Caption: to various clusters using well-established sets of marker genes (Fig. 3c and Supplementary Data **1**)  Supplementary Data 1

Genes (44): ELAPOR2, C3orf70, MED8, GFI1, ARHGAP25, GCFC2, LIG3, NT5DC2, RAP1GAP2, ZNF530, CRABP1, CACNB1, LRRC75A, SLC24A4, C2orf92, DMRT1, HTATIP2, RNF2, SLAMF1, CCDC167, CNNM4, TAF7L, L3MBTL2, OXNAD1, EPN2, FGF5, SUGCT, ELOVL4, CYP2A13, FAM184B, RAB3C, SULT1A2, XG, RHCG, GDI1, ENPP6, IL15RA, NUMBL, RARRES1, DOCK4, BCOR, BOP1, CERS5, KIF26A
Column: 41392_2023_1511_MOESM2_ESM.xlsx-E6b_Regulatory_unit_top_genes-Unnamed_2258
Caption: to various clusters using well-established sets of marker genes (Fig. 3c and Supplementary Data **1**)  Supplementary Data 1

Genes (33): HAS3, NAALADL1, PRTFDC1, GPX2, NEDD8-MDP1, APLNR, FILIP1L, ZNF385D, OGN, FOLR3, BCL2, LMAN1L, FGFR1, BPIFB2, CTNNAL1, POU3F2, GRID1, GFAP, APOC2, SCNN1G, OVOL1, S100A9, HLA-DQB2, TCAIM, DOC2A, SERHL2, NTRK2, XG, DUOXA2, SLC13A4, MYH10, ZAP70, MMP13
Column: 41392_2023_1511_MOESM2_ESM.xlsx-E6b_Regulatory_unit_top_genes-Unnamed_2259
Caption: to various clusters using well-established sets of marker genes (Fig. 3c and Supplementary Data **1**)  Supplementary Data 1

Paper: PMC10256976 (part 42 of 42)
